Gene lists read by software from the paper's tables and supplementary files (Rummagene). Names were converted to human gene symbols, whatever the organism studied; row order is not kept.

Genes (11): ATP5PF F10 F11 F12 F2 F3 F5 F7 F8 F9 RAN
Column: biomimetics-10-00471.nxml-Table_2-F

Paper: PMC12292576
